Gene lists read by software from the paper's tables and supplementary files (Rummagene). Names were converted to human gene symbols, whatever the organism studied; row order is not kept.

Genes (198): ADAP1, AHNAK2, ANXA8, ANXA8L1, ARPC5L, B4GALT7, BBS4, BLCAP, BLMH, BTBD2, C14orf180, C1QTNF5, C20orf96, C5AR1, CAPN6, CARD10, CASR, CCDC81, CCR9, CD180, CD3E, CDC25B, CDK17, CERKL, CHAC1, CHAD, CHI3L1, CHMP4B, CLEC2L, CORO7, CREB3L1, CTCFL, CXXC5, DDX11, DNM1, EIF5A, ELOB, ETFRF1, F11, FAM133B, FAM178B, FAM220A, FBLN5, FBXW4, FCRL2, FLNB, FN3KRP, GAB4, GIMAP1-GIMAP5, GIMAP5, GLRX, GLS2, GPR142, GPR62, GRAMD2B, GSG1, HCAR2, HCAR3, HCLS1, HRK, HSPA4L, IHH, ING2, INSM2, KCNG4, KCNIP1, KLC4, KLHL7, KRT75, KRTAP13-4, LRG1, LY6E, MAP2K3, MCAT, MED11, MICU1, MKNK1, MLYCD, MRPS2, MRRF, MS4A2, MTFR1L, MUCL3, NAPA, NF1, NFKB1, NISCH, NOMO1, NOMO3, NR4A1, OAS2, OR10A2, OR10A5, OR10H3, OR10H5, OR10K2, OR13J1, OR14I1, OR1B1, OR1D5, OR1J2, OR1L4, OR1L6, OR2M4, OR2T1, OR2T34, OR2T35, OR2T6, OR4F6, OR4M1, OR4Q3, OR51B4, OR51G2, OR52B2, OR52E2, OR5A1, OR5D18, OR5L1, OR5L2, OR6K6, OR6M1, OR6N2, OR6V1, OR7A10, OR7A17, OR8B3, OR8D4, OR9A4, OTUD5, PCDHA10, PCSK6, PIM1, PLEKHO1, PLS1, POLD3, POLR3D, PPL, PPP1R7, PRR13, PRR21, PSMA5, RAD51D, RASGEF1C, RECQL5, REXO1, RFPL4A, RIC8A, RNPS1, RTL3, SEC14L4, SH2D3C, SHOC2, SIPA1L2, SLC15A4, SLC25A10, SLC25A39, SLC35B2, SLC35H1, SNAP25, SOS2, SPEN, SPTBN2, ST3GAL5, TAS2R60, TCEAL6, TCL1B, TEAD2, TECTB, TEDDM1, TFAP2E, THAP11, THRAP3, TM9SF2, TMC8, TMED3, TMEM221, TMEM45B, TMEM74B, TNIP1, TPRX1, TRA, TRIM8, TRPM5, TTC39B, TUBGCP2, UBP1, UQCC2, VEGFD, VPS26C, VPS4A, WDR6, WFDC5, XPC, ZDHHC5, ZNF317, ZNF627, ZNF878, ZPR1
Column: Supplementary_Data2.xlsx-Supp2-hsa_circ_IPCE1-Unnamed_4
Caption: genes out of the 256 ceRNA genes, exhibiting the strongest role in gene regulation (**Table SII**)  Supporting Data

Genes (7): CD74, DOCK1, IPCEF1, MPPED2, PDE3B, SATB2, SOX6
Column: mmr-24-02-12241.nxml--GeneSymbol
Caption: as miRNA sponges. The predicted MREs for these seven validated circRNAs are presented in **Table III**  Predicted MREs of seven validated circRNAsSATB2CD74PDE3BDOCK1SOX6IPCEF1MPPED2

Genes (241): ABCA6, ADAP1, AHNAK2, ANXA8, ANXA8L1, ARPC5L, ATP5F1B, B4GALT7, BBS4, BGLAP, BLCAP, BLMH, BTBD2, C14orf180, C1QTNF5, C20orf96, C5AR1, C8orf48, CAPN6, CARD10, CASR, CCDC81, CCR9, CD180, CD3E, CDC25B, CDK17, CERKL, CHAC1, CHAD, CHI3L1, CHMP4B, CLEC2L, COMMD3, CORO7, CREB3L1, CTCFL, CXXC5, DDX1, DDX11, DNM1, DTNB, EBP, EEF1AKMT1, EIF4EBP3, EIF5A, ELOB, ETFRF1, F11, FAM133B, FAM178B, FAM220A, FBLN5, FBXW4, FCRL2, FLNB, FN3K, FN3KRP, GAB4, GAGE12D, GAGE12F, GAGE2C, GAGE4, GIMAP1-GIMAP5, GIMAP5, GLRX, GLS2, GPR142, GPR62, GRAMD2B, GSG1, GSTO2, H3-5, HCAR2, HCAR3, HCLS1, HRK, HSPA4L, IFNA10, IFNA16, IHH, ING2, INSM2, IQCN, KCNG4, KCNIP1, KLC4, KLHL7, KRT75, KRTAP13-4, KRTAP20-3, LRG1, LRRC17, LY6E, MAP2K3, MCAT, MED11, MICU1, MKNK1, MLYCD, MRNIP, MRPL24, MRPL32, MRPL58, MRPS2, MRRF, MS4A2, MTFR1L, MUCL3, NAPA, NF1, NFKB1, NISCH, NOMO1, NOMO3, NR4A1, NSMCE4A, OAS2, OR10A2, OR10A5, OR10H3, OR10H5, OR10K2, OR13J1, OR14I1, OR1B1, OR1D5, OR1J2, OR1L4, OR1L6, OR2M4, OR2T1, OR2T34, OR2T35, OR2T6, OR4F6, OR4M1, OR4Q3, OR51B4, OR51G2, OR52B2, OR52E2, OR5A1, OR5D18, OR5L1, OR5L2, OR6K6, OR6M1, OR6N2, OR6V1, OR7A10, OR7A17, OR8B3, OR8D4, OR9A4, OTUD5, PCDHA10, PCED1B, PCSK6, PIM1, PLEKHO1, PLS1, PMF1-BGLAP, POLD3, POLR3D, PON3, PPL, PPP1R7, PRR13, PRR21, PRTN3, PSMA5, PSMD14, RAD51D, RASGEF1C, RECQL5, REV1, REXO1, RFPL4A, RGS2, RIC8A, RNPS1, RPGRIP1, RPL37, RSPH10B2, RTL3, SEC14L4, SH2D3C, SHOC2, SIPA1L2, SLC15A4, SLC22A16, SLC25A10, SLC25A39, SLC35B2, SLC35F4, SLC35H1, SLC66A3, SNAP25, SOS2, SPEN, SPTBN2, ST3GAL5, TAS2R60, TCEAL6, TCL1B, TEAD2, TECTB, TEDDM1, TFAP2E, THAP11, THRAP3, TIGD2, TM9SF2, TMC8, TMED3, TMEM221, TMEM45B, TMEM74B, TNIP1, TPRX1, TRA, TRIM8, TRPM5, TTC39B, TTLL1, TUBGCP2, UBL7, UBP1, UQCC2, VEGFD, VPS26C, VPS4A, WDR6, WFDC5, XPC, ZDHHC5, ZNF317, ZNF627, ZNF878, ZPR1
Column: Supplementary_Data1.xlsx-Supp1_CeRNA_summary-Unnamed_4
Caption: dysregulated circRNAs and their predicted MREs, the 256 predicted ceRNA genes are listed in **Table SI**  Supporting Data

Paper: PMC8240180
